Paper: PMC12055530
Gene lists read by software from the paper's tables and supplementary files (Rummagene). Names were converted to human gene symbols, whatever the organism studied; row order is not kept.

Column: DataSheet3.xlsx-Table_S3-Table_S3_15_PDP1-related_differential_FRGs
Genes (15): ACSL1, AR, ARRDC3, BACH1, BNIP3, CP, EMC2, HIF1A, LAMP2, NQO1, PEX2, RB1, SLC40A1, TFRC, XBP1

Column: DataSheet1.xlsx-Table_S1-Table_S1_List_of_540_FRGs
Genes (488): ABCC1, ABCC5, ABHD12, ACADSB, ACO1, ACOT1, ACSF2, ACSL1, ACSL3, ACSL4, ACVR1B, ADAM23, ADAMTS13, ADIPOQ, AEBP2, AGPAT3, AGPS, AHCY, AIFM2, AKR1C1, AKR1C2, AKR1C3, AKT1S1, ALB, ALDH3A2, ALOX12, ALOX12B, ALOX15, ALOX15B, ALOX5, ALOXE3, AMN, ANGPTL7, ANO6, AQP3, AQP5, AQP8, AR, ARF6, ARRDC3, ASAH2, ASNS, ATF2, ATF3, ATF4, ATG13, ATG16L1, ATG3, ATG4D, ATG5, ATG7, ATM, ATP5MC3, ATP6V1G2, AURKA, BACH1, BAP1, BCAT2, BECN1, BEX1, BID, BMAL1, BNIP3, BRD2, BRD3, BRD4, BRD7, BRDT, BRPF1, CA9, CAMKK2, CAPG, CARS1, CAV1, CBR1, CBS, CCDC6, CD44, CD82, CDC25A, CDCA3, CDH1, CDKN1A, CDKN2A, CDO1, CEBPG, CFL1, CGAS, CHAC1, CHMP1A, CHMP5, CHMP6, CHP1, CIRBP, CISD1, CISD2, CISD3, CLTRN, COPZ1, COX4I2, CP, CPEB1, CREB1, CREB3, CREB5, CS, CTSB, CXCL2, CYB5R1, CYBB, CYGB, CYP4F8, DAZAP1, DCAF7, DDIT3, DDIT4, DDR2, DECR1, DHODH, DLD, DNAJB6, DPEP1, DPP4, DRD4, DRD5, DUOX1, DUOX2, DUSP1, ECH1, EGFR, EGLN2, EGR1, EIF2AK4, EIF2S1, ELAVL1, ELOVL5, EMC2, ENO3, ENPP2, EPAS1, ETV4, EZH2, FABP4, FADS1, FADS2, FANCD2, FAR1, FBXW7, FGF21, FH, FLT3, FNDC5, FOXO4, FTH1, FTL, FTMT, FURIN, FXN, FZD7, G6PD, GABARAPL1, GABARAPL2, GABPB1, GALNT14, GCH1, GCLC, GDF15, GJA1, GLRX5, GLS2, GOT1, GPAT4, GPT2, GPX2, GPX4, GRIA3, GSK3B, GSTM1, GSTZ1, HAMP, HAVCR1, HBA1, HCAR1, HDDC3, HELLS, HERPUD1, HIC1, HIF1A, HILPDA, HMGB1, HMOX1, HNF4A, HRAS, HSD17B11, HSF1, HSPA5, HSPB1, IDH1, IDH2, IDO1, IFNA1, IFNA10, IFNA13, IFNA14, IFNA16, IFNA17, IFNA2, IFNA21, IFNA4, IFNA5, IFNA6, IFNA7, IFNA8, IFNG, IL1B, IL33, IL6, INTS2, IREB2, ISCU, JDP2, JUN, KDM3B, KDM4A, KDM5A, KDM5C, KDM6B, KEAP1, KIF20A, KLF2, KLHDC3, KLHL24, KMT2D, KRAS, LAMP2, LCE2C, LCN2, LGMN, LIFR, LIG3, LONP1, LPCAT3, LPIN1, LRRFIP1, LURAP1L, LYRM1, MAFG, MAP1LC3A, MAP3K11, MAP3K14, MAP3K5, MAPK1, MAPK14, MAPK3, MAPK8, MAPK9, MAPKAP1, MARCHF5, MDM2, MDM4, MEF2C, METTL14, MFN2, MGST1, MIB1, MIB2, MICU1, MIOX, MLLT1, MLST8, MMD, MMP13, MPC1, MS4A15, MT1G, MT3, MTCH1, MTDH, MTF1, MTOR, MUC1, MYB, MYCN, NCF2, NCOA3, NCOA4, NDRG1, NEDD4, NEDD4L, NF2, NFE2L2, NFS1, NGB, NNMT, NOS2, NOX1, NOX3, NOX4, NOX5, NQO1, NR1D1, NR1D2, NR4A1, NR5A2, NRAS, NT5DC2, NUPR1, OSBPL9, OTUB1, OXSR1, P4HB, PANX1, PANX2, PAQR3, PARK7, PARP1, PARP10, PARP11, PARP12, PARP14, PARP15, PARP16, PARP2, PARP3, PARP4, PARP6, PARP8, PARP9, PCK2, PDK4, PDSS2, PEBP1, PEDS1, PEX10, PEX12, PEX2, PEX3, PEX6, PGD, PGRMC1, PHF21A, PHKG2, PIEZO1, PIK3CA, PIR, PLA2G6, PLIN2, PLIN4, PML, POM121L12, POR, PPARA, PPARD, PPARG, PPP1R13L, PRDX1, PRDX6, PRKAA1, PRKAA2, PRKCA, PROK2, PROM2, PRR5, PSAT1, PTEN, PTGS2, PTPN18, PTPN6, QSOX1, RARRES2, RB1, RBMS1, RELA, RGS4, RICTOR, RIPK1, RPL8, RPTOR, RRM2, SAT1, SCD, SCP2, SELENOI, SELENOS, SENP1, SESN2, SETD1B, SIAH2, SIRT1, SIRT2, SIRT3, SIRT6, SLC11A2, SLC16A1, SLC1A4, SLC1A5, SLC25A28, SLC2A1, SLC2A12, SLC2A14, SLC2A3, SLC2A6, SLC2A8, SLC38A1, SLC39A14, SLC39A7, SLC3A2, SLC40A1, SLC7A11, SLC7A5, SMAD7, SMG9, SMPD1, SNCA, SNX4, SNX5, SOCS1, SOX2, SP1, SQSTM1, SRC, SREBF1, SREBF2, SRSF9, SRXN1, STAT3, STEAP3, STING1, STK11, STMN1, SUV39H1, TAFAZZIN, TBK1, TERT, TF, TFAM, TFAP2A, TFAP2C, TFR2, TFRC, TGFB1, TGFBR1, TIMM9, TIMP1, TLR4, TMBIM4, TMSB4X, TMSB4Y, TNFAIP3, TOR2A, TP53, TP63, TRIB2, TRIB3, TRIM21, TRIM26, TRIM46, TSC1, TSC22D3, TTPA, TUBE1, TXN, TXNIP, TXNRD1, TYRO3, UBC, ULK1, ULK2, USP11, USP35, USP7, VCP, VDAC2, VDR, VEGFA, VLDLR, WIPI1, WIPI2, WWTR1, XBP1, YAP1, YTHDC2, YWHAE, YY1AP1, ZEB1, ZFP36, ZFP69B, ZNF419
